Paper: PMC8297718
Source: Rummagene, which extracts columns of genes from supplementary tables. Genes are given as human symbols even where the study used another organism, and not in the table's order.

Column: 500_2021_Article_6037.nxml--Label; 500_2021_Article_6037.nxml--Unnamed_0
Caption: via FCMapper software, and the final weights for criteria are recomputed as in Table **10**  Weights of the criteria obtained via scenario analysisC1C2C3C4C5C6C7C8C9C10C11C12C13
Genes (9): SUPT20H, C4A, C2, C5, C12orf57, C3, C6, C7, C9
